Paper: PMC10640953
Gene lists read by software from the paper's tables and supplementary files (Rummagene). Names were converted to human gene symbols, whatever the organism studied; row order is not kept.

Column: jast-65-4-698.nxml--PCV2_ORF
Caption: a bait [78,79]. Five PCV2 ORF1 binding partners have been identified in host cells (**Table 1**)  Interactions of host cellular proteins with the ORFs of PCV2ORF1 (Rep)c-mycTDGVG5QZNF265ORF2 (Cap)C1qBPHsp40Hsp70MKRN1NAP1NPM1Par-4DDX21EIF4A2hnRNPCIC1IPO5MX2SNAI2ORF3DDE-like transposaseRGS16ORF4ANT3COX8ASNRPNLamin CORF5GPNMBSRSF3YWHABZNF511
Genes (21): GPNMB, PAWR, YWHAB, TDG, NPM1, RGS16, ZNF511, DDX21, SLC25A6, MKRN1, CWC15, EIF4A2, SNAI2, AGGF1, IPO5, MX2, COX8A, ZRANB2, SRSF3, DNAJB1, SNRPN
